Paper: PMC7851772
Gene lists read by software from the paper's tables and supplementary files (Rummagene). Names were converted to human gene symbols, whatever the organism studied; row order is not kept.

Column: mmc2.xlsx-Table_S1-Xplora_Cancer_Panel_Gene_List
Genes (739): KL, SDHB, DCC, SOX2, HOXC13, FBXW7, AR, PLK1, BCL11A, KRAS, MRE11, PLCG1, BCL2, BCR, RXRA, MALT1, STAG2, HECW1, SSX1, ATF1, MYOCD, POLE, IDH2, ERC1, MAFB, E2F1, ZFHX3, FOXO1, NCOR2, WRN, TSHZ2, CDKN2B, SMO, CARS1, PIK3CA, NBN, TP53, MAGI1, ARHGEF12, CD79B, PTPRD, FGF14, IKBKE, CMPK1, CDKN2A, PATZ1, EGFR, RASA1, RMI2, CAP2, CKS1B, GLI3, ROBO2, ZMYM3, LRP1B, FN1, LTK, FGF19, TET2, UGT1A1, ROS1, NAV2, MTRR, BAZ2B, CSMD3, RAB40A, CLTC, NOTCH1, JAK3, CDK6, KEL, NIN, BTG1, BRCA2, CRTC1, CYP2D6, CLTCL1, MAP3K8, BRD3, SRSF3, APC, EPHA7, MTOR, SF3B1, ERG, KDR, EPHB4, CDKN1A, PALB2, EZH2, NSD1, ADAMTS20, CREBBP, STK36, DDX5, CDKN2C, RPS6KA2, TIMP3, CYLD, FAT4, SF3B2, ABL1, FH, BAP1, ITGA9, ETV4, TCF3, PTCH1, BTG2, CREB1, ARAF, CSF1R, CCNE1, HRAS, SETD1B, SPEN, GATA1, NCOA4, CBL, NCOA1, LRP6, EPHA3, BRCA1, ETV1, NPM1, EPHA5, TBL1XR1, EXT1, ZNF521, TPM4, TNFAIP3, NLRP1, NONO, TBX22, ESR1, FGF6, ZFP36L1, TIAM1, FANCC, SMARCA2, NTRK1, STAT3, EIF4A2, LAMP1, FANCD2, GOPC, TET1, EZH1, RHOA, LMO2, HOOK3, PAX5, SYNE1, KTN1, RAD51B, LAMA2, BCL6, ARID5A, MYH9, PTEN, IGF1R, KIF1B, GRM8, DDIT3, RICTOR, FOXP1, RUNX1, FGFR2, ZIC4, KMT2A, ADGRB3, CTNNA1, PIK3R1, B2M, CBFA2T3, CILK1, DST, GATA3, CEBPA, MITF, SIN3A, DLC1, MYD88, FANCE, HEY1, SGK1, NFKB2, BCORL1, MAP2K4, CHIC2, TBX5, IL7R, IDH1, ZNF217, KDM5B, SDHD, KEAP1, TCF7L1, TGM7, ARID4B, TNKS2, MEN1, RUNX1T1, HMGA1, PIK3CD, CCND1, HMGA2, MUTYH, FHIT, RARA, HOXD13, ERCC5, RIT1, PDCD11, WT1, THBS1, CDH5, BRAF, ERBB2, XIRP2, PDK1, ARID1B, TFE3, TOP2B, P2RY8, PTGS2, GNPTAB, EPPK1, PCDHA13, NAV3, BLNK, CDH11, GNAS, SMAD2, TSC1, BCL7A, LMO1, CCND2, PAK5, NT5C2, DDX3X, MTCP1, SETBP1, CANT1, CTCF, IL21R, FOXO3, EMSY, UTY, NTRK3, DDX10, PBRM1, MAGEA1, CPS1, U2AF2, KAT6A, CD1D, NRAS, TRAF3, BRD8, SARDH, EPHA6, FAM135B, PCBP1, FOXP4, PIK3CB, FGF10, SPOP, UBR5, JARID2, SUZ12, PLAG1, SEPTIN9, CCN6, AXIN2, MARK4, AKT3, NF1, POLQ, FLYWCH1, SDHA, MEF2B, SH2D1A, IL6ST, CIITA, SOX10, SMAD3, LIFR, FLT4, MAP3K6, SMARCA1, TPM3, ARID4A, TAL1, LPP, RAP1GDS1, KDM2B, SETDB1, HSP90AB1, EBF1, PBX1, TSC2, INPPL1, FLT3, NUP93, ERCC6, PDCD1LG2, DPYD, MSH6, HLA-A, MAPK1, MAP2K1, MMP2, PMS1, ASPSCR1, PRRX1, KLF5, PIM1, AKAP9, CDH10, NCOR1, CBFB, H3C2, AXL, TRRAP, COL5A1, ANK3, SRSF2, EP400, NUTM1, IKBKB, LCK, ALDH2, HIP1, KDM5C, TLX1, SMG1, FANCA, ZNF703, MAP3K7, SF3A1, H1-2, DOCK2, IGF2, CDH2, MUC6, ATR, NTRK2, LYL1, TLR4, GNAQ, DNER, FZD10, KLF6, LTBP2, CDK8, DDR2, SMC1A, ATM, ACTB, FANCF, ASH1L, ALK, BCL2L2, TACC3, FCRL4, REL, CDKN1B, TXNIP, NCOA2, MDM4, ERCC2, ETV5, NFKBIA, NUP210L, RALGDS, GAS7, SLIT2, PRKAR1A, NSD2, ZMYM2, CD274, KMT2D, CDH1, ARHGAP35, WAS, ARNT, AFF3, ING4, CDH20, PPP2R1A, SMARCC1, FLT1, IGF2R, CCNQ, NUP98, XRCC2, WDR90, FANCL, ARID1A, MET, BIRC3, MTR, CTNNB1, CUX1, RBM10, TPR, ATRX, STIL, CD74, PHOX2B, CDX2, RSPO3, SETD2, PRDM1, BTK, EPHB1, NR4A3, GRIN2A, FGFR3, NOTCH3, FUBP1, TOP1, BARD1, DNMT3A, NALCN, SOS1, NOTCH2, PER1, CDC73, MECOM, PLEKHG5, NSD3, PTPRT, PARP1, CD79A, STAT4, EWSR1, AKT1, RSPO2, ABI1, FUS, BCLAF1, GPC3, CASP8, PAX8, COL1A1, JAK2, BIRC2, TCF12, ABCA1, CRKL, ACVR2A, POU2AF1, CREB3L1, GPHN, SLC4A5, DCLK1, TAF1, SMUG1, CHD6, CHD4, TERT, NKX2-1, CCND3, MRTFA, RPTOR, PIK3R2, YAP1, CARD11, SMAD4, DAXX, PDGFRA, KLHL6, KMT2B, HCAR1, SOCS1, HOXA11, ARID2, SNX25, OTUD7A, ITK, FGF23, ERBB4, PDGFB, PAK3, H2AC17, NFKB1, PLCG2, MYB, DEK, CYP2C19, SYK, TENT5C, MYCN, PPARG, RNF2, MDM2, EPCAM, GDNF, FLI1, ACSL6, RNF213, MAF, MYCL, PHF6, ADAM29, PTPN11, ETV6, HSP90AA1, DAAM2, BLM, TOP2A, CHEK2, KDM5A, MTUS2, TYK2, CDC27, IKZF1, KIT, VHL, ABL2, ARHGAP26, CRBN, IL2, VTI1A, JAK1, CDK12, RANBP17, MYH11, TTLL9, PAX7, CDH6, KDM6A, SDHAF2, RET, RAD21, SMARCA4, TGFBR2, MLH1, USP6, ZNRF3, XPC, G6PD, BCL10, BCL2L1, PSIP1, CRLF2, PALLD, SAMD9, MN1, PRX, AURKB, ELF3, FGFR4, SRGAP3, AXIN1, MLLT10, U2AF1, INHBA, GNA13, ETS1, RBM15, SRC, LRRK2, SOX11, RAD51, HDAC4, GSK3B, RPL22, HIF1A, STK11, GATA2, CD70, TRIM27, RAD50, ACKR3, AKT2, CHD2, RNASEL, MBD1, MYC, CHD5, ERBB3, MSH2, IRS2, BRD4, PMS2, RECQL4, DICER1, TBX3, BMPR1A, GID4, USP9X, FOXO4, NUMA1, NOTCH4, CIC, RB1, MAP3K14, FAS, BCOR, HLF, ITGA10, PAIP1, MAP2K2, ERCC4, TCL1A, FANCG, ZRSR2, POLD1, TMPRSS2, NDRG1, EPHB6, CHD8, EXT2, ITGB3, PRKDC, RNF43, PRCC, H1-4, KNL1, PIK3CG, MED12, IRF4, ATIC, BIRC5, ALPK2, TNFRSF14, MAPK8, RRM1, CSF3R, KMT2C, ASXL1, CREB3L2, MARK1, PML, TSHR, MSH3, MCL1, MORC4, AURKA, TSHZ3, XPA, CDK4, PRDM16, AURKC, RADIL, MAX, ZNF384, RAF1, FGFR1, KAT6B, POU5F1, NF2, FBXO11, BCL9, ERCC3, FIP1L1, SMC3, CCDC6, DDB2, TRIM33, PEG3, MAP3K1, NBPF1, JUN, ZNF331, OR4A16, BUB1B, CBLB, TCF7L2, SMARCB1, WASF3, LTF, KIAA1549, AFDN, CTNND2, SDHC, MPL, NDC80, FZR1, LRP5, PIK3C2B, XPO1, GUCY1A2, RELN, ERCC1, MUC1, PCM1, GNA11, HNF1A, EP300, CNTRL, TFPT, PDGFRB, LASP1, CHEK1, BRIP1, BCL11B, FAT1, SUFU, EML4, ADGRA2, FLCN, FRS2, TNK2, HGF, MAML2, POT1, SBDS, PKHD1, MUC17, ARID5B, TRIM24, RHOH, TNFRSF17, SCN5A, CTNNA2, PGAP3, ADGRL3, PAX3, NFE2L2, DOT1L, BCL3, PRF1, TPX2, TP63, NUP214, FOXL2, AFF1, TAF1L, AMER1, TRIP11, SRSF1, WIF1, PDE4DIP, HNRNPA1, GTSE1

Column: mmc2.xlsx-Table_S2-GENENAME
Genes (389): MTRR, WASF3, TGFBR2, DCC, SLIT2, GTSE1, GLI3, BRIP1, KIAA1549, KAT6A, MTUS2, MSH6, COL1A1, COL5A1, FANCD2, MED12, BCL7A, CMPK1, CTNNA1, PTPRD, PIK3R1, TIAM1, KDM5B, MYH11, PLCG2, CCDC6, CDH5, ITGB3, DAAM2, LRP6, FANCA, PCM1, LTBP2, ROBO2, NT5C2, MAGEA1, CHEK2, BCR, VTI1A, SMG1, HRAS, OR4A16, JARID2, TERT, PMS2, AURKC, XRCC2, SGK1, PIK3CB, CCNQ, ERC1, CPS1, KIF1B, NBPF1, ERBB3, MAP3K14, RNASEL, LTF, PAX5, SCN5A, NCOA2, RECQL4, NSD1, UGT1A1, PBX1, XIRP2, STK11, MTR, CDKN1A, CCND3, TPR, CIITA, MUTYH, XPC, NCOR1, BUB1B, CDK12, NOTCH1, KMT2D, EPHB1, BRD8, CSF1R, TSC1, SDHC, ETV6, ATF1, FGFR4, HECW1, HIP1, KTN1, FUBP1, THBS1, PRKDC, ABCA1, TET1, HDAC4, HLA-A, CDH11, WDR90, FLT1, PARP1, SYNE1, HSP90AA1, BAZ2B, MPL, PIK3C2B, ERCC4, KAT6B, HMGA1, ARID2, PCDHA13, PIK3R2, EZH2, ATM, FZD10, NUTM1, SMAD3, PER1, APC, RPTOR, SARDH, AFF3, LTK, MECOM, SPEN, MYCL, ADGRL3, NAV3, PRDM16, PDGFRB, CRTC1, PAK5, FN1, BIRC3, PTPRT, ALPK2, TOP2B, KDM5A, TACC3, STAT4, PDK1, EML4, SETD2, BCORL1, IL6ST, PIK3CD, PTCH1, CLTCL1, AXIN2, FAT4, KDM2B, IGF1R, MORC4, GNAQ, MYH9, NUP98, TNK2, MUC6, CREB3L2, DOCK2, ARID4B, TLX1, BCLAF1, PMS1, LIFR, NTRK3, DST, FLT3, PLCG1, RIT1, ZFHX3, EGFR, MEN1, HGF, TRAF3, ETV1, U2AF1, POT1, IRS2, LMO2, RAD51, PPARG, UBR5, AXL, TP53, ERBB4, KMT2C, NBN, ADGRB3, USP6, CCND1, STK36, ZNF217, NSD2, AFDN, BRCA1, NDC80, NTRK2, SMARCA4, MSH2, DNMT3A, KMT2B, NCOR2, IL2, RALGDS, ROS1, PRX, TMPRSS2, NOTCH4, FANCF, DPYD, FCRL4, PGAP3, ERBB2, SYK, NFKB1, ARHGEF12, ASPSCR1, FGFR2, GUCY1A2, GPC3, TGM7, NDRG1, NLRP1, SETBP1, MSH3, GATA2, ITGA9, TSHZ2, ERCC2, BRCA2, PRCC, LRRK2, ATIC, PLEKHG5, MRTFA, BMPR1A, CHD6, NUP214, EP400, MMP2, MRE11, TYK2, ETV5, POLE, LAMA2, KIT, FLCN, CDH10, FAT1, CYP2D6, NIN, MAGI1, ZNF521, RNF213, H1-2, PKHD1, MTOR, ERCC5, PATZ1, EPPK1, FAM135B, RICTOR, HNF1A, NALCN, CDX2, GAS7, FOXO3, IKZF1, AKT2, HIF1A, MAP3K8, EPHA6, MUC1, ASH1L, PML, FLT4, NUP210L, EPHB4, CUX1, ERCC6, SDHA, CD1D, JAK2, ARID5B, RNF43, ZNF384, TENT5C, IKBKE, SRGAP3, TSHR, TAL1, XPO1, CREBBP, MUC17, LRP1B, ETV4, SUFU, KDR, DLC1, CHD5, NFKB2, EPHA3, POLQ, BARD1, NOTCH3, SLC4A5, ADAMTS20, EPCAM, CDC27, CREB3L1, PBRM1, DEK, CHD4, CRLF2, AURKB, JAK1, MAML2, NF1, ANK3, CSMD3, MLH1, CDKN2A, TNFRSF17, EXT1, PALLD, IL7R, ASXL1, RADIL, ACSL6, TBL1XR1, UTY, AKAP9, EMSY, RPS6KA2, CASP8, POU5F1, FANCE, DOT1L, FLYWCH1, TNFRSF14, TNKS2, TRIM33, RELN, TRRAP, BCL2L2, KNL1, SETDB1, TET2, BIRC5, GPHN, NAV2, ATR, EP300, BLM, MAP3K1, ALDH2, CANT1, NOTCH2, TCF3, STAT3, NCOA4, CCN6, CDH1, MAP3K6, PDE4DIP, AURKA, WRN, MAP2K1, PEG3, TCF7L2, GNPTAB, ALK, MAP3K7, STIL, RSPO2, PDCD1LG2, EIF4A2, CARD11, LASP1, TSC2, CNTRL, NR4A3, CHD2, ARHGAP26, IGF2R, DCLK1, TLR4, CHEK1
